Source: Rummagene, which extracts columns of genes from supplementary tables. Genes are given as human symbols even where the study used another organism, and not in the table's order.

Genes (8): CDK2AP1, ECM1, FAM219B, HMGN1, KANSL1, RBM5, SCAMP2, STAB1
Column: keac498.nxml--AEI_Gene
Caption: of which two genes (MGP and SLC44A2) were also differentially expressed in subchondral bone (**Table 3**)  AEI genes differentially expressed in cartilage and boneAEI & DEGCOLGALT2ILF3-DTMGPRFLNASLC44A2SMAD3TNCWWP2CHST3

Genes (8): BRWD1, GNL3, LTBP3, MAPT, RBM6, RPRD2, SBNO1, SLC44A2
Column: keac498.nxml--GWAS_associated_gene

Paper: PMC10070069
